Gene lists read by software from the paper's tables and supplementary files (Rummagene). Names were converted to human gene symbols, whatever the organism studied; row order is not kept.

Genes (20): CDC14B CDH11 CDH6 CTHRC1 CTSZ F2RL2 FOXF1 GJA4 GNA12 GUCY1A1 HEYL IGFBP7 KDELR3 LUM NFATC2 PCOLCE PTGFR SULF1 TYROBP UGT1A1
Column: cbm-39-cbm230170.nxml-Table_1-Symbol

Paper: PMC11091578
